Source: Rummagene, which extracts columns of genes from supplementary tables. Genes are given as human symbols even where the study used another organism, and not in the table's order.

Genes (909): TMBIM6 SGCB SLCO1C1 SFXN1 SLC38A7 ASPSCR1 SLC6A7 AQP7B SLC34A2 ANXA6 PLA2G4A EDNRA PKD2L2 SLC35D1 GABBR1 ACSL3 C3 SLC22A2 PLA2G4F SLC1A5 CALM2 AKAP5 PRKAG2 P2RX2 SLC7A3 SLC7A5 RAB3GAP1 HTT CACNA1F WNK3 ABCC5 SLC66A1 SLC35D3 SLC5A8 FABP1 MAIP1 CAV3 PTPN6 RTBDN IRS2 CEBPB CACNA2D2 SLC25A26 ATP2B3 MICU3 ITLN1 SLC25A11 UPK3A ABCC2 SFXN4 CX3CL1 SLC6A9 SLC37A2 LRRC8E TPCN2 GIPC1 SLC10A4 KCNJ10 ANXA2 SMDT1 ABL1 PRAF2 SLC6A6 RAMP3 SLC2A2 SRI AVP ATG5 RAB4B NMB ARL6IP1 HOMER1 ERFE NFE2L2 CLN3 HTR1B CCL21 LIME1 SEC61A1 GNB5 CCL5 SLCO2B1 MFSD2A TRPV1 SLC44A4 CAMK2G SCN3A PROCA1 YES1 STAC2 SLCO1B1 GRIN2C PLA2G12B MICU1 RAMP1 SLC6A5 SLC10A7 SLC45A4 SLC6A8 NALF2 CD33 P2RX5 SLC25A13 CACNA1G CASK SLC1A6 SLC37A3 EPRS1 PPP3R1 RBP7 NIPSNAP2 PSEN2 TRPC3 METTL21C APBA1 PKDREJ PLCB3 NF1 LGALS3 ATP2B4 VDR GP1BB PPBP SLC35A2 SLC22A14 HTR2A SLC27A2 FMR1 CCL19 SUMO1 STRA6 TRPM5 CDK5 AQP5 CALHM1 SLC25A22 PLCH2 NPPA CHD7 SLC2A9 LETM1 ITGB1 UBQLN1 DMD GRB10 SLC7A8 CACNB1 MFSD12 RAMP2 THBS1 NHERF4 CREBL2 SLC6A17 SLC22A4 BDKRB2 ADRA1A INS P2RX3 CACNA1D IL1A PMP2 FGF23 ABCD2 FABP7 RTN2 IL1B SLC7A11 TMEM165 CYP4F2 NIPA1 ZMPSTE24 GP1BA MCOLN2 SLC8B1 TRPC1 ACE MMGT1 AMN PKD1L1 ENPP1 SLC20A1 MCOLN3 SLC19A1 SLC17A7 HOMER2 STC1 MCU PKD2 PPP3CA NOS1 PLA2G2E CNNM4 SLC14A1 RGS4 SYK TRDN SLC12A2 NCS1 TMC1 TRPM8 OPRM1 SLC60A1 ACSL5 CACNA1I ERO1A TRPC5 PKD1L3 ITPR1 TNFRSF11A CXCL10 GJA4 MICU2 INSR C2CD5 HRC SCARB1 SLN SLC6A1 FABP9 CPT1A FFAR1 SLC7A2 STIM2 GCG SLC60A2 RFT1 GRM7 EDNRB FABP6 YWHAE CASQ1 PLPP4 SLC24A5 KMO FCRL3 FFAR4 ITGAV ITGB3 DRD4 CD4 NR0B2 AQP3 ABCD4 FGF21 TTPA LILRA5 SFXN3 NIPAL1 CUBN SEMG1 VPS54 TMCO1 CFTR NPY5R SLC7A13 ADIPOQ SCN1A NPSR1 SLC35A3 RCVRN GRM2 SERINC5 MAPK14 BEST1 IBTK CACNA2D4 SLC24A1 SLC36A2 PACSIN3 CATSPER1 DRD3 GPC3 TMEM38A NALCN DHRS7C DTNBP1 BCL2 APOE SLC2A10 SLC17A8 SLC22A7 CHRNA9 PIK3R1 SLC50A1 GPR35 LRRC8C TSPO ATP2C1 CHRNA10 SLC25A29 SLC24A4 JPH2 CCR7 PLA2G2D CALCRL CACNA1B ORAI3 PSEN1 PRKAA1 SLC25A25 F2 LRP2 CACNG7 TRARG1 SLC8A3 SLC6A15 ASIC1 BAK1 HTR2C AVPR1A CACNG4 SLC38A5 SLC27A4 TRPV3 CAMK2B ACE2 SLC25A44 SMPD3 SLC36A4 SLC25A17 SLC38A1 CDH23 SLC30A1 SLC38A4 SLC5A9 STC2 SLC19A3 TNF G6PD SLC45A3 PDE4B CATSPER4 SLC10A1 SLC25A3 SPX CEMIP NIPAL2 CACNG3 MCOLN1 SLC41A3 P2RY6 UCP2 NALF1 STXBP1 CACNA1H SLC35A1 ATP2C2 CAPN10 SLC32A1 CXCL9 FGF2 EDN1 AQP12A LILRA2 SLC20A2 PTGS2 SLC38A10 SLC45A1 PTGES F2RL3 TMC2 PLCE1 PKD2L1 CACNA1S JPH1 PLCG2 CYSLTR1 SLC38A3 GJC2 ANKH DRD1 SLC19A2 AQP9 PID1 STXBP3 PRNP SLC41A2 SLC35B4 FIS1 SLC25A18 SLC25A19 SLC27A5 INPP5K PML SLC26A5 SLC17A1 CHRNA7 CACNB2 CTNS AVPR1B SLC46A1 SLC38A8 SELENOK SLC26A6 TRH SCN11A SLC5A3 LACRT TRPV4 JSRP1 SELENON ANXA1 SLC25A38 EFHB SLC7A6 WFS1 PKD1L2 MRLN KCNN4 JPH4 PLA2G2F ABCB11 SLC16A2 FLNA TRPM7 ATP8B1 LRP5 CRHR1 ADCYAP1R1 NOS2 GRAMD2A NHERF1 HOMER3 SLC2A3 SLC6A11 FGF19 MCUR1 ZDHHC7 SLC36A3 CALM1 CUL5 OSBPL8 SLC10A6 STAC IGF1 SLC5A2 CALCR PNPLA8 SCN2A SLC43A1 SCN9A CRACR2A LRRC8A XK ATP1B1 GRM1 APOA1 SLC2A1 MRS2 SLC7A14 SLC1A3 CATSPER2 CACNA2D1 SLC24A3 CABP1 SLC35D2 PLA2G5 SLC10A2 SLC25A10 CLDN16 MYLK FKBP1A BNIP1 GPM6A ADAMTS8 SLC9A1 OSTN LYPLA1 CACNG5 PRKG1 LARGE1 FABP2 CD19 SLC15A4 SLC22A11 CCR5 SLC7A7 ATP2B2 GSTO1 SLC17A6 CACNG2 GIP KCNJ2 PTK2B GFAP VIL1 CRACR2B SLC27A6 SPG11 ITPR2 DIAPH1 GH1 CRABP1 VDAC1 SLC43A3 EPPIN SLC1A7 SLC47A1 PLIN2 CTNNB1 PLN TRPV2 CACNG8 RYR3 SLC22A1 GNAI2 PPARG PLA2G12A SLC35F3 CACNB3 SLC6A14 PLCH1 CAV1 APPL2 SLC38A11 SELENOS GJA1 PER2 CEACAM1 CATSPER3 ATP2A3 PLCB4 RPS6KB1 TRPV6 SLC35A5 PMPCB SLC16A10 CYP27B1 SLC3A2 ORAI2 SLC7A1 SPHK2 XCL1 CAMK2A LYN TRIM27 SORBS1 VMP1 SLCO3A1 HTR2B STAC3 RNASEL SCN5A TPT1 ABCC8 PPARD SLC6A20 LRRC8D SLC8A1 MEF2A AQP7 RYR2 TRPC6 CHRNA4 SESN2 SLC52A1 APLNR FABP12 PLP1 PRKD1 RBP2 CYP4A11 CLIC2 HK2 NIPAL4 SLC11A1 SLC25A27 ANK2 SLC8A2 NIPAL3 XCR1 SLC36A1 CCL4 CSN2 SLCO1A2 NIPA2 SLC3A1 BIN1 PLA2G3 UBR3 RGS2 PPP3CB AQP6 CCR1 ABCD1 CD320 MAP2K6 ORAI1 CNNM2 AFM CLN8 PPP3CC CBLIF CCL8 PLCZ1 SLC2A11 OCLN TMEM37 SNCA GHITM ANO6 SLC23A1 SLC25A32 SCN4A CLIP3 PEA15 MIF SLC51A CACNG1 BSPRY PRKCB ATP1A2 SSTR4 GCK GRIN2B PLS1 SLC5A4 KCNJ8 TUSC3 PLCD1 CRY2 SLC2A14 CABP4 SPINK1 TRPC4AP ATF4 FABP5 FOLR3 ABCG2 SIRT6 TRPM1 DRD2 SLC17A5 SORT1 TRPM2 AKR1C1 BDKRB1 HAS2 SLC23A2 SLC27A3 SFXN2 OPN3 CABP5 SLC23A3 SCN7A PLA2G2C GRIN2D POU4F2 NOS1AP CASR HES1 ADORA2A PLA2R1 SLC34A1 SLC22A6 SLC38A9 TLR9 CACNA1A SLC7A4 ACSL1 CACNA1E SLC52A2 STIM1 GC PTPN11 GRIN1 CABP2 ITPR3 CPT2 SLC38A6 P2RX7 OPRD1 SLC6A19 CCL2 SLC25A2 TMEM144 PDPN SFRP4 BRAF CORO1A CACNA2D3 IL16 SLC7A9 SLC22A8 NMUR1 HNF1A CLTRN AKT2 NPC1L1 NTRK2 SLC25A23 THY1 TRPM4 WNT3A SLC49A4 UCN TERT SLC37A1 HAP1 F2R SLC5A6 SLC6A12 HPCA SLC34A3 SLC45A2 TRPC4 NR4A3 TCN2 CYBA SLC37A4 ABCD3 SLC2A4 DDIT3 TRPV5 CAPN3 ATP2A2 KLF15 P2RX4 SLC52A3 GSK3A SH3BP4 CD36 PLA2G1B LHCGR SLC2A12 TRPM3 AQP4 GAS6 PPP3R2 IL13 ADRA2A REM1 STRIT1 P2RX6 TRPC7 PLA2G2A CACHD1 AQP12B CXCL12 SLCO2A1 FKBP1C TCN1 GPER1 ABCC1 TRIB3 GRIN3A CALM3 SLCO1B3 PPARA SLC5A1 CRABP2 FASLG CD84 PANX1 GNAT2 SLC38A2 AKT1 PDGFB SLC35A4 ABAT MFSD2B SFXN5 SLC2A6 SV2A PLCB2 TSPO2 CYP7A1 MLLT6 STXBP4 ATP2B1 ANXA9 P2RX1 MIP ABCC4 JPH3 SLC4A11 AKAP6 NOS3 SLC1A2 LCK EPB41 SESTD1 PKD1 SLC5A11 SLC7A10 C1QTNF12 EGF FKBP1B OC90 SLC25A12 ARPP19 SLC17A4 AKR1C4 BHLHA15 PRKCE DNM1L NOL3 TRPM6 HCRT CCL3 SLC6A13 DDI2 AQP11 GP5 CACNB4 ZDHHC13 MS4A1 SLC10A5 HYAL2 SLC25A15 SLC2A7 LEP FYN AQP8 PLCG1 PDGFRB AQP10 NMUR2 XPR1 PTH EZR GRIN2A SLC41A1 CXCL11 SLC35G1 CROT UBASH3B GRM6 CBARP GSTM2 EPO AFG3L2 SLC17A3 HRH3 PIK3CG ABCC11 MAGT1 LILRB1 RHOQ SLC2A5 PDE4D SLC51B AQP1 NTSR1 CASQ2 ADORA1 ATP2A1 TSC1 TPCN1 SLC24A2 CAMK2D SLCO4A1 PLCB1 RBP1 SYT4 AHNAK CHERP PDPK1 TSPAN13 CLTCL1 PLA2G10 SCN10A SLC43A2 SLC27A1 PRKACA PRKCI IRS1 SLC25A20 BAX STIMATE CHRNB2 CXCR4 FABP3 CACNG6 RYR1 TRPA1 CLCA1 LILRB2 SLC6A18 GOT2 SLC1A1 SLC35C1 SLC10A3 ABCC3 GP9 FOLR2 TMEM38B LLGL2 GRIN3B SLC5A10 SARAF MCUB ARL6IP5 PTPRC MCHR1 FABP4 SLC22A9 RBP5 TNFSF11 SLC2A8 CPT1B SERINC3 FOLR1 CACNA1C AQP2 SLC1A4 SCN8A RASA3 APPL1
Column: 12864_2025_11909_MOESM1_ESM.xlsx-transport_gene_sets-Gene

Paper: PMC12333285
